Source: Rummagene, which extracts columns of genes from supplementary tables. Genes are given as human symbols even where the study used another organism, and not in the table's order.

Genes (443): RPS6KA1, PCDHGA6, FOXQ1, TOM1L2, TNFRSF10A, NQO1, VGLL4, MOB3A, PRKCZ, PCDHGA5, SCNN1A, EFNA5, MAFK, RGS17, EVI2B, ERGIC1, RARA, PCDHA9, INPP5D, CHST12, PAOX, CCDC69, VWA8, PARD3, WIPF1, DOCK2, PCDHGB2, PTPN6, SLC44A2, WWTR1, TRAF3IP3, PCDHA6, SACK1H, HOXD11, RPS6KA5, PFN2, RAB17, SERPINB5, PSMB8, CAMSAP3, FMNL2, WNK3, PCDHGB4, FAT1, EEF2K, DMRTA2, PCDHA10, AGAP2, SHANK2, ITPK1, RTKN, RBKS, ERICH1, DOK6, MTCL3, PCDHA4, CHL1, SYNE3, KRT19, AFAP1, PPAT, PIK3CG, ZMAT3, ICAM2, NPEPPS, TCAF1, JARID2, PTPN7, UACA, TMEM184A, TRIP10, ZNF205, PTGFRN, ZC3H12D, PLEKHO2, SOWAHC, SH3GL1, U2AF1L4, PCDHGA3, ACAP1, FAM78A, KRT8, NF1, PCDHGC3, PPFIBP2, YIF1B, LIMK2, VAV1, PCDHGB7, TDRP, SYS1, SALL1, RAPGEF1, TMEM108, STX1B, CYBC1, ANKRD44, GNG7, NCOR2, RHOH, CNOT12, FOXA1, ITGA4, ERBB2, ELL3, LRCH1, RASA3, AFF1, PPP1R16B, DENND1C, TEAD3, BATF, GNAQ, HCLS1, NIPSNAP1, NTM, MST1R, APOBR, PCDHGB3, INSYN2B, PCDHA13, ZNF791, POMT2, TRPV2, BNC1, ARHGDIB, NIBAN3, RCBTB2, PCDHA12, LAMB2, IFFO1, RAVER1, TMEM44, TNS2, AKAP13, AGAP1, ZEB2, GMEB1, UPK3B, VOPP1, DUSP10, PCDHGA7, PCDHGA1, SLC35D2, PTPRCAP, RHOF, DKK3, ESRP2, WDFY2, EFEMP1, TADA3, PHYHIPL, LYRM4, PCDHA11, GRK2, ELF1, TFAP2A, TEAD1, GNB4, LIFR, FRMD5, COL4A2, ELF3, ADAM12, FAM107B, PTGFR, GNMT, CLTC, DCDC2, RECQL5, PER1, PSD4, TAPBPL, UBE2D2, TTLL5, ATP9A, RAB8B, IRF5, PCDHGA11, PCDHGA12, FCHO1, TIPE2, PUM1, PCDHA8, ICAM3, VTI1A, ADPRHL1, BAIAP2L2, LMTK3, CDH7, SNRPE, LPIN3, C6orf132, COG7, ABHD15, SPI1, FRMD6, SAMD4A, LPXN, ME3, LTBP3, CUEDC1, C19orf33, PCDHA2, NCKAP1L, PCDHGA8, SPINT2, HIVEP3, TACC1, HID1, FIGN, TACSTD2, DCLK1, MISP, ARHGEF10, KDM4B, ARHGEF16, DDR2, METAP1D, PCDHA3, BIN2, CBLC, SLC44A3, HOXD8, TNK1, B2M, INTU, RANBP17, DEF6, CCM2, MATN2, PCDHGA4, RGS14, DIPK1A, RPL24, PCDHGB5, FAM110A, IRX2, LMO7, NCK2, UBA7, PXDN, OTUD5, SNX25, SLC6A11, ODC1, SYNE1, ETV6, WNT7B, CARMIL2, DSTN, RTEL1, CLIP3, NBEA, EIF3K, MAP4K1, CLDN15, DYNC2I2, ITGB7, LAMA3, VAC14, PTPRF, SH3BP2, RFLNA, ZNF529, LAMA1, PTPRC, TRAF7, FOXE1, HNF1A, BRPF1, ST3GAL3, FMNL1, DCK, MGAT1, ARHGAP30, PCDHA5, KIFC3, MYO1G, EVL, LGALS8, TMC6, PKP3, GUCA2A, ZNF112, TRIM14, IRAG2, FERMT3, PCDHA1, MBP, ZFP28, TAP1, CCN1, LEMD2, GCNT2, NPFFR1, PCDHGB6, RASAL3, BCAS3, PLEKHM2, CXCR3, TSPOAP1, PCDHGA10, PARVA, RAPGEF2, LOXL3, CORO1A, ZNF382, CFDP1, WDR81, PIK3R1, FNBP1, PKN1, SHANK3, TBC1D2B, UBAC2, ZNF132, DIP2C, PODXL, ARHGAP29, SYTL3, CCDC88B, KCTD7, RBFOX2, SH2D3C, ZIK1, ESPN, RAD51B, ARHGAP15, EVC, INSYN2A, NHSL3, DOK1, GMFG, TAOK3, SPN, NR2F2, EPPK1, SFN, HOXA4, MIPOL1, ELMO1, OSM, CATSPERQ, GTF2B, ZNF860, GRIA2, PREP, OSBPL10, PCDHGB1, ST6GALNAC5, PPP5C, PCDHGA9, GTF3C1, PHKG1, CASZ1, ITGAL, FXYD3, IGFLR1, ERRFI1, TNFAIP8, CCDC68, PRKRIP1, CKB, FARP2, LDOC1, PCDH7, SELPLG, MERTK, LYPD3, CABLES1, CUBN, COL4A1, RUNX1, ARHGAP23, GPR18, PCDHAC1, GLRB, KLHL6, PDZRN3, MYO1F, MFNG, SH3BP4, PCDHGC4, EPCAM, TJP1, SUSD6, STBD1, PLEKHG3, RHOG, HELZ2, SEC14L1, EGFR, CLSTN1, MARVELD2, PHACTR1, MAB21L1, RCSD1, MAP1LC3B2, PTPRE, PCDHGA2, PALM2AKAP2, HPD, KDR, TSTD1, HOXC10, HOXA3, MAL2, RGS12, RTL8B, TOLLIP, TCTA, TMC8, PARP10, ARHGAP45, CDC42BPG, CANT1, FBXO41, WAS, CDH11, JAK3, MARVELD3, PCDHA7, EPHA1, SOX11, FLRT2, LMTK2, C11orf52, PCDHGC5, PATJ, IKZF1, ZNF667, SKI, SLC25A21, ACOT7, PDLIM3, MTUS1, ESRP1, DOCK1, PIK3AP1, HOXC13, IRF6, PPP6R1
Column: Table_9.XLSX-Sheet1-Unnamed_1
Caption: are 1,013 common features (methylation sites), corresponding to 470 genes, which are provided in **Table S9**  Common features (methylation sites) and their corresponding genes detected by mRMR and MCFS  Click here for additional data file

Paper: PMC7264161
